Source: Rummagene, which extracts columns of genes from supplementary tables. Genes are given as human symbols even where the study used another organism, and not in the table's order.

Genes (2369): KIF1C SNX16 PRDX4 PAGE2B KLRC4 KIAA1549 APLP2 COL9A1 ITGB4 TNS1 NT5C1B GMFB CDC42EP3 MIGA2 IQCF1 MRPL34 APOA5 ENPEP RAD9B PCLO FAIM RAB8A LUC7L2 NOL4L JAM2 ZNF697 CCL13 TRAM1 TMTC1 LRRC1 SLC37A1 MYPN CMTM6 TRIM32 SFMBT1 SOS1 NTNG1 CEP76 SLC19A2 PDCL3 ZMYND11 MMP15 CACNA1A CEP63 PPARA ILF2 BAAT RPL21 SMPD3 RAG2 C4orf46 JAZF1 SH3PXD2A FGFBP1 DYRK1B EPHA7 PAK2 CREB3L2 EPAS1 ZNF677 SOWAHD CASK CEP104 BNC2 NPPB ZNF561 RERE SUCLG1 VPS4B ST3GAL3 ABCD1 PSPC1 FYCO1 LMBRD1 ADAMTS5 NCOA1 WBP2NL SNAPIN MTA1 AKAP19 GIGYF1 TDRD7 MYH9 AGFG1 ACOT2 PTX3 COLEC11 CEP120 PFDN1 CNTNAP1 EN2 BTBD10 NLRP5 CD34 ABI3BP PSMC5 YAF2 SLC7A1 RAB34 GPR88 FAF2 ADAMTS9 ADAT1 C11orf58 GABRA1 STARD5 HBS1L DPF3 PTPRB KCNMB2 IKZF2 GAGE12G PANK3 GMPS POU2F3 DNAI7 AP2M1 TENT5C YPEL4 SHB TMEM138 MECOM MUC15 LMAN1 PKHD1L1 IGF2BP3 ALAD SSMEM1 ANGPTL1 HES1 TREML1 CPAMD8 SPG21 OR5H6 ADGRA1 JHY SZT2 FAM91A1 SMARCA2 KLHL11 UBE3C CLCC1 CHGA RIPOR1 RAD21L1 APOB SIX6 CBX5 PRRT3 TBC1D8 CSNK1A1L NMT2 ZNF589 KIF16B PGRMC2 SNIP1 FHL5 OTUD7B VAMP3 RET ISL1 SLC25A4 CTBP2 LRFN5 PTPRK ATG9B GOLGA8G SLC45A1 BTN3A3 SAGE1 TSG101 ZBTB38 HLTF PRMT8 P4HA2 FURIN TMEM62 RGSL1 PPAT CYYR1 EIF5 DGKB DENR TDRD1 MRPL14 NLGN4Y SHTN1 TAFA5 MCMBP TNRC6A CBX6 AJUBA CERS2 SEZ6 MAST2 ACOT7 TMEM98 L3MBTL4 LRP12 SLC26A4 CCNQ PFDN5 PSMD9 UBE2D3 AGPAT4 MEX3A PHF19 SPOCK1 ANKH PTBP3 GALNT3 COL4A2 TMEM196 CUL4B RIMS2 ASXL1 ENTPD5 LCE4A PALMD MORN5 RASA1 MXRA5 CEP350 ZKSCAN1 UBE2Z TGFBRAP1 EGLN3 IKZF3 BTF3 HDAC3 SLC25A11 CCNE2 FCN1 PHYH NDUFB8 MFAP3L SPTSSB TAB3 COPB1 CCDC102B ZFAND4 SERINC3 ANK2 EDEM3 USP31 TMEM171 PPM1F UBXN7 PCDH7 MSRA CYTH3 OR4B1 GPR153 KIF24 ZBTB34 NTHL1 SLC22A15 CXorf58 CTTNBP2NL EBNA1BP2 NEBL DIAPH1 TAF1A PLCXD2 KIF21A ANKRD35 NUDT4 SLC5A6 SHC2 RFESD ADPRM ANKAR ID4 PYHIN1 FBXO16 KREMEN1 PRELID1 SLC35B3 SOCS4 PIK3R3 NSUN3 SELP RBPJ MTPAP LIN28B UBL3 MAP7 PIGH DBT PDGFRA H2AC13 SHROOM3 CCDC43 IGSF9 DCUN1D4 RRM1 STAT4 SLC50A1 FOXP4 ZNF248 GUSB SERBP1 KCTD12 FGFR1 SAA4 SLC22A3 U2AF1 BEND7 CAMK2N1 PAGE5 SGMS2 TGFBR1 EAPP MYO1B SCRIB ATP5F1C METAP2 ADRA1A XRN1 SLC5A3 PNRC2 MYO16 RGS9 SUPT7L CYP4V2 SORCS1 MMP10 ANGPT2 ZCCHC8 ALOX12 FLI1 GPATCH8 SLC12A5 LYVE1 FMR1NB SZRD1 PTPN13 KLHL32 MRPL44 PIGU HAGH PRPF18 EIF2A NUP133 CLN6 GRID2 C8orf34 TEAD1 POLR2H GALNT16 CELF6 DYRK2 HIC2 S100PBP PYDC1 ADAMTSL1 PMP22 KIZ TCF7 GDF15 ALG12 CACNG3 PIGZ PJA2 SLC9A1 TTLL11 GPR137C SLC39A14 SERTAD1 SMURF2 ABCC10 KLHL18 SEMA4D MCM7 PRDM7 DCTN1 DYRK1A SYT14 ABCG1 HDAC5 IMMT RNF112 SYT9 TBC1D14 UHRF2 PDZD11 NR5A2 PLXDC2 CTHRC1 CLDN2 UTS2B ARPC3 ATOH8 ANKRD52 BLZF1 FAM229B GSG1L PHAF1 SLU7 C8orf76 EIF4E IQCH FAM8A1 SOAT2 TBC1D2B POPDC1 AP4E1 CBX7 HBE1 MYO10 RSBN1L CCDC167 AUH GRSF1 H2BC18 BCL9L SMIM3 LSM14B IL12A PABPC4L NCOA3 ZDHHC5 FSTL3 EHMT2 BIRC6 WLS CCL3L3 SLC8A1 PRPF3 S1PR3 SIK3 FANCM GLCCI1 CBARP TGFB2 XPR1 CETN2 CCAR2 ARSF SLAIN2 PLCB1 PPP1R14C ERI2 PDSS1 PTPA CC2D1A ATP5MC1 GSPT1 KEL CLCN4 COPS2 MRE11 GAREM1 GARIN2 RAB11A RXRA SOX17 KLHDC7A ASPHD2 WSB1 RNMT FBXL19 FTMT PUSL1 TBC1D22A RANBP2 DNTT MYH8 CUTC MS4A3 GABRB1 DNAH7 PPP2CA ARID1A PCDH17 KCTD10 GRIK2 LY86 NPLOC4 LONRF2 UCKL1 CD1D DOT1L ADGRF4 CDC25A COLEC12 NRAP NSUN2 TRAF4 CDH1 DCAF6 GABRB2 CYSTM1 OLR1 VAMP1 PTPRT FBXL3 GPLD1 KTN1 NSMCE3 NPR3 PURA STYXL1 SLC25A36 ZNF875 ZNF3 BRWD3 COX8C AFF1 JUP STXBP2 PWWP3B SPIC NALF2 CUL4A MPDZ ONECUT2 MICAL2 FBXO15 SORT1 HLA-F PIAS3 HAS2 BEND3 TNC NKX2-4 RNF24 EEF2KMT PRDM10 ACVR1B CALB2 KITLG OPTN ABCA1 PTBP2 PTPMT1 HMGN2 RAN GPBP1L1 MAGT1 DEFA5 PAGE1 MMD CACNA1B PTGFRN SNX25 SLC26A3 IFT22 ST3GAL6 CCDC126 ITM2B IK SNAP23 GHDC SEC14L1 TMEM109 GNAI1 CBLN4 FIGNL2 YPEL2 MME ETNK1 CBFA2T2 KLHDC10 PDK4 AKAP8L RBM34 LIFR BAG4 UNC5D CTNNA1 RCN2 CTDP1 SUPT20H TRIM31 ECHDC1 ALG9 ELAVL1 CNOT6L MBNL1 SELENOI ERBIN MSH2 PHTF2 COX7A2 BAGE SRSF1 MAN1A2 DNM1L FBXO8 NOTCH1 MYO5A TMEM168 CNPPD1 BAZ1A CORT PTMA CDC37L1 VAMP7 OR51F1 H2AC15 MLLT3 SIPA1L2 ALOX5 TCP11 FNBP1L PTCH1 DIXDC1 SOAT1 ZNF684 LAIR1 SLC4A11 FOXP2 AFAP1 PIGT BEST1 ONECUT1 BLOC1S4 CRYBG3 UBR3 PCBP1 ARL1 RSPH3 PHF13 GSTCD IFRD2 PATZ1 CHST15 KLHL42 SPTLC2 ADAMTSL3 NDUFS1 PSEN1 SLC6A6 NCKAP1L EFCAB5 SRBD1 ING5 TSC22D2 RAP1B TRIM9 RHOQ MTTP NXF2 WDTC1 PLEK2 RHOBTB2 LMCD1 CFAP70 UHRF1 DOK1 FTHL17 KRT23 CA14 SGCD RNF19B ATP7A STEAP3 MKX RPRD2 TSPOAP1 ESRP2 NUCLEOLIN NAA35 RBM27 BTG2 RNF144A IPO13 PXMP2 GUCY1A1 CA7 TMEM170B ITGB8 NR2E1 PPP2R5D KRT75 SAT1 RUMY2 ADCY9 SLC5A10 TACO1 BCL6 ARHGAP29 MAEA WDR87 RARS1 GSKIP SLC52A2 IGFBP7 RHOBTB1 BMS1 MCM2 ACTL6A VIP EIF4E3 SFR1 ADSS1 CETN3 TSC1 RAPGEF5 LSM14A AZGP1 AIF1L PLK1 MAF EGLN2 GPR173 IKZF5 SIGLEC7 DIAPH2 COL16A1 SKAP2 NAP1L1 SIRT4 PHF11 GGNBP2 GIT2 CCPG1 FAM117A MRRF RBM8A SETMAR SLC26A9 SNRNP40 SIGLEC6 C5orf24 RABGEF1 MLF1 SSX2IP DNAJC14 HMG20A ITGA6 SLC1A1 TMEM204 WIPF1 RPF2 OCA2 TFAP2C USP45 KRT12 ULK2 SPATA16 PMPCB SLC28A1 IL18 ABL2 ZFP69B TMEM245 XPO4 ZNF326 FAM81A TMEM175 CHD3 DDHD1 UBR1 DMP1 KLHL1 NPY2R BMPER SUSD6 PHOSPHO1 NUS1 ADAMTS18 KIAA1217 SLC25A43 MAP3K1 MTMR6 C1orf87 SMOC2 DYNC2H1 RPS6 PPDPF PNMA3 SLC25A24 POU2AF2 ATOSB ADGRL2 LIN7A GMPPA BCL11A CMTR2 ZBTB41 LRRTM1 MED8 ECHS1 ZC3H12A ST3GAL2 WAPL SELE IGFBP1 AK2 DIS3L2 NXPE3 KRTAP6-1 RPE65 WDFY2 POFUT4 MAGED1 OXNAD1 KIF13B MAP9 SDK1 CAST ZNG1F ST8SIA4 AAK1 PPP3R1 ATP8A1 CNIH4 OGDHL LASP1 PALM2AKAP2 SLC27A4 SPATA17 NKAPL ZBTB40 H3C10 CIDEC ZBTB44 AVPR1A CCNK KYNU SPECC1L MAGEB4 CNNM2 DIO2 CCDC177 C6orf118 FGF10 RABL6 CBL GZF1 GRK5 FCSK AP3B1 TXNDC5 RANBP17 PLEKHA1 SLC22A11 B4GALT6 GALK2 TCL1B ABCG4 DICER1 PSD3 CCDC107 LPP PAK4 ZNF143 RBM24 MRFAP1 QTGAL ADAM10 OPN3 KCNJ14 MTO1 HGF CREBRF VWA5A TESC CCL3L1 LEP HEBP2 DCBLD2 DDX25 SMAP2 ZNF629 NOTCH2 RTTN NOP10 C5orf22 MAP3K3 SIK1 CAPZA1 PRTG TMCC1 FAM171B ADRA1D CDO1 DEPDC4 DENND1A FAM78B FARP1 METTL25B PPA1 CREBZF LRP6 TRIM11 RGS9BP HCFC1R1 NPR1 ITPR1 FSTL1 ARPP21 SDC1 NT5C3B ATAT1 NCBP3 DTD1 IFNK LIM2 PLET1 ZC3H10 KIF23 C21orf91 UBASH3B TOMM70 PBRM1 AMER1 FOXRED2 ANAPC1 RAB38 H2AC25 RAI14 GRB14 SLC4A1AP C18orf21 CUEDC1 CDK13 PDIA2 YTHDF1 SYCP2 PDE11A TNFRSF6B C16orf82 GPR84 LCE1C HOXA11 GAGE4 QRSL1 CACNB1 AMER2 SPART CLSPN DNAJA4 HIPK2 VRK2 COP1 SAMD11 LAMP1 UROS TRMO TMEM69 HDAC2 KIF5C MKLN1 SACS BNIP3 TPM3 CSNK1G2 NGF RCAN2 PHF8 SIM1 TNFAIP8 PLPPR3 ZNF486 ZWILCH DOLPP1 TULP4 WNT4 NCOA7 GOLPH3 CDY1B FRMD6 RNF38 RSPH1 FAM204A DIPK2A SLC35B4 KICS2 CAP1 H2AP USP44 CAGE1 MTARC2 FYB1 NAA50 KDM5A DNAH17 GLDN LPA ZNF438 B4GALNT1 MSI2 PRPS1L1 FAM107B MYO1D PLSCR3 PARP2 FCGR2A COMMD1 ATP2B4 FPGT FBXL2 SLC46A3 CCDC92 FBN1 NAP1L3 PCSK6 OXSR1 FBLN2 ADGRL1 DNAJC13 EXOSC5 TCF7L2 FXR1 DLGAP2 PCDHB15 ZDHHC7 KHDRBS2 IGF2R ASPM COX7C SPAG11B GCLM FMR1 OR2M4 MTPN PCMT1 ZCCHC13 NEMF PITPNC1 CASP10 ASIC1 ATP6V1E2 ALCAM IGF2BP2 POLD2 TLK1 LMX1A RNASE6 NDUFS6 FAM135A DONSON PROSER3 SETD6 H4C1 SLC25A3 MEX3C GOPC CCNG1 NFATC4 TCEAL6 SGO1 ATP6V1D RAB4A PSRC1 PHF21A PDZK1 ETF1 CCDC6 PCED1B NTAN1 RNF111 SRC ERG CXCR4 BAHD1 SLC22A23 DUSP23 ARHGAP24 AP1S3 CEACAM20 DCP2 TFR2 ZBTB7B CCNDBP1 ARL6IP6 KRT222 CYP2C8 TEX26 AMMECR1L KRT40 DRP2 GPT2 SGSM1 SLC5A4 IFI44 CACNA1G CSN3 ATG101 MTMR14 GRHL1 PHTF1 IGFBP3 NTSR2 PRUNE1 CARD19 PCDH15 ZNF667 SUCLA2 ADAM11 NXF2B SGK3 AMN NTRK2 SPANXN2 FNIP2 COPS3 SP110 SART3 NR1I3 TRIM25 ESYT2 OR2D3 SIX4 NFATC3 MYO19 PPM1J MPP3 KCNMA1 UGT2B10 AKAP9 MRPL48 HLA-DRA NMS PIF1 BCAR3 CPEB2 PAIP1 SPTSSA STAC PTBP1 BMP3 HSD17B7 TMEM237 MYH10 HIC1 DYNLRB2 CKS1B SWSAP1 ST6GAL1 CNOT3 RSRP1 INO80C ARAP3 STAM DCDC2C CC2D1B CPSF6 ZNF263 MTX3 TMEM182 AGBL4 CNTNAP3 SPON1 IGF1 KIAA1549L BLTP3A TRIM24 MAP1B CYP4Z1 AMOTL2 TGFBR2 CACNA1E FAM76B CEP250 WDR19 TBX2 LYZL6 WDR11 HMGN4 LCMT1 UIMC1 EPHB2 MICAL3 DKK3 ZNF570 ACTR1A DDX27 ACOT12 AMBRA1 SOD1 GLS SPACA1 DNER FGL1 SH2D3A TBX22 TRIM21 CAPSL SHISA2 ABI1 PRKCA RPS6KA4 MYF5 SMTNL2 PANK2 TRIT1 CCL4 DNAJC7 ZNF462 LRBA CERS6 NLRP10 SYT10 SPATA6L GPR85 SHKBP1 CDKN2A DDOST AP4B1 KLK15 GRWD1 TCEAL7 SELENOP CREB5 ARX MARK1 SLC30A3 HDAC9 PXDNL MYH2 RIMS3 SH3KBP1 INSL5 CACNB2 DAO ZNF19 LGALSL PHF20L1 RGS10 HOXD1 ATG14 BRPF3 TINAGL1 C7orf25 MITF CPA1 PXDN CHCT1 UGT2B28 MARCKS LARP1 CCR3 USP14 AFM IFIT2 SLC39A9 TRRAP CPEB4 FKTN EMD SNAPC5 PLAAT1 SUDS3 UBE2H ESYT1 PRRX2 YIPF7 VGLL4 PIGM CCSER2 TPD52L2 NEK1 PLA2G2A SYNE1 NLGN2 MTRF1 ANO6 CFH HIF3A PRRX1 CCDC85B DMRT3 TRPV2 ERC2 KNDC1 RFC4 ZSCAN16 ZNF337 ZC3H14 PLXNA4 SMARCD2 WFDC3 CD47 SEMA6D VPS52 AWAT1 PLEKHS1 GALNT4 NUDT21 FOXG1 AGFG2 KIAA0930 CYP2U1 OR56A1 ZNF274 HSD17B3 COL5A1 FRY CLCN6 AREG ALPL AK4 MMUT BYSL FAM135B CACNA2D1 CALU ADNP LHFPL6 KCNA1 MYH1 FAM13C RBFA DPP8 MAPKAPK2 RGL1 GOT1 SYNJ1 PPP6R3 TRAPPC1 XIRP2 LHX2 SNAI3 ANO1 EGFL8 BICRAL CTR9 HOXB7 PCDH10 CMTM5 MALRD1 SOCS5 C2orf15 MRTFB TES PYGO2 DYNC1LI2 SLC39A1 SFPQ ATG13 SPANXN3 MDGA1 NAA20 LIN7C EXOSC3 UEVLD PI4K2A NAP1L5 YRDC MACIR EXO5 STC1 TDRD5 CHMP2B OSBPL3 MTMR2 GTF3A APPL2 TSNAX CXCL11 MIA TRPM7 UBR5 CARM1 LIMA1 TNNT2 KCNK10 BCL2L11 MAP1A HAPLN4 BTBD8 UBE2Q1 YBX2 PLAG1 NSMCE4A UBFD1 PPARD RC3H1 TBC1D8B SDC2 SIRT1 TRAPPC10 L3MBTL1 RAB3IL1 FRMD4A EIF5A2 SMURF1 MTBP RWDD2B UBN1 KIRREL2 AGMAT FGF12 NLRX1 NFKB1 LAMB1 ITM2C DMTF1 INSIG1 SRF UBE4B ZNF214 VRTN KLHL24 FCRL5 CASR FGR CFLAR TMEM63A R3HCC1 FOXO3 DRC1 NPTX1 BCLAF1 CTSV SUSD4 RIOX2 CARNMT1 MTR PACSIN1 DLX3 PARP14 HDAC4 MDK TCAF1 ASTN2 CPO TCF19 EVI5L HECW2 DUSP8 CCDC88A TFDP1 ZBTB39 RASSF2 RNFT2 SH3GLB1 ESM1 GCK CLK1 KCNS3 CDC14B BACE2 HLCS MYF6 RNF139 MICU3 CLN5 NDUFA10 CFAP47 PIGC SCEL ERO1A TRIM2 COMMD8 C5AR2 TERB2 TGFBI PCSK2 SRSF5 PCGF1 MMP26 LRCH4 SLC52A1 CDX2 PNKD MST1 SLC39A12 MYRF ARMC9 DOCK9 OTUD3 POLR3G DR1 SLC30A7 DNAH14 BACE1 VAV3 NDUFA7 ZNF618 NFIB NFASC CFAP20 UBD COL12A1 KRT38 POU3F2 ENTPD1 GABBR1 DHX8 MGA LRRC7 GCH1 TTC8 OR6N1 SLC10A3 ZBTB10 PPIP5K2 CDADC1 UBQLN3 CPA3 ABCB4 SCP2D1 HIPK1 ADRB2 TENT5D TRIM55 SCUBE3 TBCC TRA2B TRIM60 MYNN ATP11C SREK1IP1 CCDC50 CHFR SHROOM4 PLBD2 ALG13 GMEB2 STK38L PTER BAIAP2 TLN1 PNP RP2 PTCHD1 MBTPS1 PLXNA2 TOGARAM1 FOXP1 GLIS1 AOX1 MEN1 ACKR3 AK1 RAB3GAP2 OGFOD2 DNAH11 PFKM CDCA3 LRIG3 GPR151 UTRN MTCP1 KCNK4 CTDSP2 RELCH TMEM26 ARHGAP39 ADGB SLC15A4 POLR1D KRT28 SUPT3H TMEM267 CDK5RAP2 SLC25A12 CHST14 CDH20 NDRG1 RPAP1 MORC3 ATXN3L TTYH2 OSBPL11 HIF1AN DPYS ZNF608 COLGALT2 ATP11A FKBP1A METTL22 CHDH TBC1D4 PHLDB1 CFAP74 TGOLN2 TENM1 CDKN1C ATP8B2 AGAP1 NKRF SHC1 FNIP1 RYBP CALY ARID1B ITPKC PCDHA7 IFT80 LRRIQ3 RAD54L2 ZMYM6 ATP11B ZNF277 WASF2 IKBIP SH3PXD2B MED7 UBE3A PCDH19 SLC7A6 ARHGDIA REV1 ZBED5 BORA GPR34 CEP170B RHOJ LNX1 SLC20A2 ACTL8 PTAR1 SPTB TPD52 RBBP6 IFT172 CD151 SYNGAP1 IRAG2 NACC1 HERPUD1 AKNAD1 RELL1 FBXO41 ARID3A SERF2 SHOX2 ATP6V1G1 COG3 IPO11 DUSP11 DHX34 CYP3A5 CNTN4 NEO1 FREM2 R3HDML ETS1 SLC4A1 ICMT CMC4 LMBR1L NAP1L2 CNTFR PHLDB2 KCTD2 COQ7 ARMH4 PDCD6IP MMP16 ZNF236 SMARCE1 LIN28A FBN2 DSTYK RCOR1 OSER1 VDAC1 BCAT2 SAMSN1 NRDE2 PDE7B LRRC41 RAI2 CABP5 STK4 H2AC8 EFEMP1 DACH2 KLF13 CNGB3 LRRTM4 COL15A1 POLR1G SH2D1A GNPDA2 TAF4B OSTF1 CDK15 PLBD1 MYO1C SON BARX2 SFXN2 ZHX3 LARGE2 ZNF415 CDK14 PSEN2 ABAT P3H1 MLXIP CIMAP2 ENO1 GAD1 TSC22D4 RNF44 SLC2A2 FNDC8 TNKS H2AC11 TSPAN8 GHRHR BOLA3 NKX6-1 DUSP10 CEP162 SLC9C1 TBL1XR1 ANKRD13A DACT3 TIMM17A SLC26A2 THBS4 ATAD2B ZNF763 MRPL32 NOVA1 WWP1 TOMM20 ART4 VANGL1 FBXL7 CLEC4G PPIP5K1 ZNF365 RNF130 ZNF12 RGL3 KLHL23 PPCS DKK4 TNFRSF21 CSGALNACT1 TMEM128 IPO4 SEC22C FNDC11 POLR1C SCG2 CNGA1 ATL2 WIPF2 PIP4K2B CYP3A7 DLGAP5 LRRC23 CSNK1A1 FRRS1 POC5 HMGCL ZNF362 RNF128 FLRT3 SRSF10 GBA1 PLPP6 C2CD2 RAB5B LDLRAD3 MGAT1 TMEM217 FAF1 SYNE2 FNDC3B IGSF11 FGF18 BET1L SPRYD4 FNBP1 TM9SF3 NELL1 ICA1 LHX5 RUNDC1 DDX39A XYLT1 AKR1B1 RBP7 DRD5 COL18A1 ZBTB35 PARPBP ZMYND12 DRD2 JADE2 FOXN3 PPM1B STXBP1 MET TERT ZSCAN2 ENAH RAB11FIP4 PLEKHA2 KPNB1 GRID1 DOLK ACVR1C PARP15 EIF3L PRDM6 MINDY3 POLR2D ATP2B3 FBXO33 GPRASP2 TNRC6B SMAD4 CNMD TOX4 FLG SYAP1 CLCN5 TENT5A LIMCH1 FBXL14 TCP11L1 CGA TFF2 RNF19A ATXN3 PCGF5 GK PRDM1 FAM43B SCYL1 ERICH5 NCOR2 EPB41L3 ADH5 ARFIP2 TRIM5 SH2B3 TFRC ZNG1A BPNT2 AFF2 ORC5 MRO MAP2K7 SLC26A1 SRSF7 WSCD2 H4C8 ITPRIPL2 EMB TRPM3 GOLGA7B ILRUN PCNP MCCC2 DDRGK1 NOXRED1 SAXO1 TFAP2B NOX5 RAPH1 LETM2 JAKMIP2 NEDD4 CLCA2 TIMELESS GXYLT1 GATA1 ANKRD12 MRPL11 NHP2 DSE PAK6 CATSPERB CDK6 TMEM108 CPOX AP3S1 CLOCK CLDN14 LMNA JMY DNAJB1 RBMS3 EHF KLF5 CMPK1 THUMPD2 OCIAD1 SNX14 RBM11 NFE2 ARHGEF2 SPAG11A PTPRA PDGFRB NPC1 SUSD1 TMED6 RIBC1 NAA60 CDC73 ATP5MG TESK2 RIC1 VPS13A AIG1 SPATA1 NXF1 URB2 KLF12 KSR1 HIBCH EWSR1 OR2W1 ZMAT3 PGAP1 GAB2 N4BP3 ZIC5 KLHDC7B ERICH3 BTBD7 NAV1 ITSN2 PCDH12 ECPAS AP1S2 AMOTL1 NRF1 RAP2C MYBL1 CTSK ACAT2 CCL7 MLLT10 FRYL PUM1 ELOVL4 RFX6 TXNDC9 OR4C3 HMGA2 CNTN3 PRG2 SNAPC3 SMARCA1 CHI3L1 KLK8 EVC2 SDR16C5 MTFR2 PXN LDLRAP1 STK3 HSPA4 SIX5 SASS6 PRPS2 PRR30 WNT16 SNRK SLC33A1 FAM117B SRSF6 CFHR5 ATP1B1 MTHFD2L SOWAHA ZNF184 DEDD2 SNX30 XPO6 SRP9 TRAP1 RBFOX2 PRRT2 DNA2 OLFML2A STX1A BTNL9 RUFY2 SLC16A12 SLITRK2 UPF3B CNNM1 YBX3 TLNRD1 OTUD4 HAT1 TMEM60 RBM5 GDAP1L1 SERPINF1 GRIK5 CUL7 SMC1A GPALPP1 DUSP6 PRPS1 COL1A1 SLC25A40 KDM2A ERLIN2 ATP6V1H BRAT1 FOXN2 TXNRD1 GOLGA8A GTPBP3 CCL3 QSOX2 NR0B1 PARP1 SPRR2F TENM4 REEP4 IKZF4 DUSP28 HRH1 RMND1 UNKL ADGRG4 NRP1 CTSO ZNF18 MSI1 SERTAD2 PSMG2 SNX33 FYTTD1 TMEM45A FAM9C KIAA1143 GABBR2 ARL4C ARFGEF2 PCGF6 DQX1 SRGN ZNF395 TARBP2 HSD17B1 PEBP1 ACTN2 DRAM2 ANGEL1 ADPGK POLR2C MISO1 DDB2 SLC36A1 OR52E2 DBNL LRP3 IDNK PCLAF ZNF43 NIN GRIK3 NOL6 EFNA1 VAT1 FGF5 HHEX LURAP1L SNU13 ABITRAM ATF1 EIF3C LDLR UTP14A SYT4 HK2 UBE2W PRR13 SATB1 NOG VCPKMT EML3 ATP5PB RNF169 SRD5A3 C1QL1 CFAP184 SRGAP3 GNPNAT1 CCDC138 PEAK1 MXD3 MTHFD1L KDM7A ARCN1 NLGN4X CD36 ZNG1E MEGF10 PHYHD1 CLVS1 DPYSL3 MYH4 FAM221A ALDH1A1 ASF1A FOXO1 BMAL1 DNAJC1 LRRC39 RIMKLA RTF1 B3GNT2 APRT USP53 CAPN8 BTBD9 ARHGEF7 ZFHX4 KLRG1 UXS1 CRIM1 EPCIP BRD4 SGMS1 RPLP0 SMPD4 BICD1 ANP32B CAMKK2 SOX3 SLC38A4 FOXR2 M6PR PPP1R13B CHSY1 SPA17 EGR3 SIRAL2 WIPI2 DHRS7 GPAM ARID3C PEX11B CDH26 ADAMTS3 IL6ST RALGDS PRIMPOL CHML DGCR8 TSPAN9 SOCS1 OPCML JDP2 UBN2 ADAMTS6 MTHFD2 RAB40B KCNN4 CALN1 MDGA2 TC2N TRPV5 PCDHGB4 MAGI1 ITGB1 SEL1L GMCL1 SLC31A2 ZCCHC12 RTN4RL1 OLFM1 GTPBP1 VCL RAP2A SIN3A ZNF48 FLT3 ZFP36 AMMECR1 NAPB DCAF10 PCGF3 ZNF384 CHIC1 CKAP2 PDGFC FBXL16 CENATAC WBP1 CD40 CIBAR1 ARK2N ANXA5 PARG ATAD5 GIMAP7 DLGAP4 TRMT10B TTPAL MINDY2 GREB1 THBS2 SLC7A8 TBXT PCYT1B ARID3B MS4A5 OR52H1 ZNF280D PDF ALG14 ARRDC5 SLC26A7 DGAT2L6 SYNJ2BP CX3CR1 FUCA1 IFT20 GSPT2 FBXW2 ANKRD33 PIK3C2A KCNJ2 ARMCX2 NCAPG IER3 GLB1L DNPEP ZC3H11D CCDC86 PITPNM2 SIRT5 SHROOM2 SDF2L1 ADGRA2 PITRM1 ZFP90 HSPA13 TP53BP1 EPHB4 CDY1 POLE CACNA1S TMEM248 SH3BP4 THAP2 CCNJ NOTUM PGBD1 QKI SLC38A1 SEPTIN4 TPD52L1 GNAS RPS6KA3 SHANK2 GPR19 PTPRH METTL8 WDR6 CD33 ZDHHC18 SCN2B STARD13 RHAG CPEB3 CPEB1 YIPF4 ARPC1A SNX7 BICC1 NID2 CRTAP DPEP1 FBRS NRG2 CD28 NXF3 PIK3CA FOXQ1 AEBP2 ARHGEF17 MPPED2 GJC1 C1GALT1C1 DPYSL2 MIPOL1 ZBTB6 INHBB WASHC5 RSAD2 CELF4 IGF2BP1 GGH CDCA8 DCC EIF2S1 OR5K4 SH3BGRL2 OR10H2 KALRN ZFHX3 RFX7 EHD4 GPHA2 FZR1 NSUN6 ACSM3 CBS NGLY1 SLC28A2 ELAVL2 SEMA3E RHOD SKP2 TRAPPC6B SLC25A21 MYRFL IL6 ATXN7L1 NOX4 ANXA2 DHX40 POU2F2 TMEFF1 IMPA2 LZTS2 GTF2A2 ZNF407 NMT1 PLEKHA6 ESR1 MIER3 RAB33B CENPH ASS1 SIRPD PSMD14 ANKZF1 UNC13A TBPL1 PHACTR1 SRCAP TSEN54 BECN1 MPPE1 SLC18A2 CDYL2 DDX3X CPA4 ENPP1 SENP1 SCYL3 DCP1A SARAF TTLL2 TAF9 GET4 DEDD CNNM4 ELAPOR1 NUDT5 ARF6 PCBP2 OR4F15 SHCBP1L PLD3 IFT54 COL4A1 LMTK1 SEC61A2 DNAJC15 CHST4 HUNK USP1 PCDH1
Column: oncotarget-06-42040-s002.xls-supplementary_Table_1-Unnamed_1
Caption: targets, we overlapped the miR-9 target gene list predicted by bioinformatics analysis (2414 genes, **Supplementary Table S1**)

Paper: PMC4747208
